Paper: PMC8896774
Source: Rummagene, which extracts columns of genes from supplementary tables. Genes are given as human symbols even where the study used another organism, and not in the table's order.

Column: inj-2142100-050.nxml--Target_proteins
Caption: suppliers, series numbers, and concentrations of antibodies used for the targets are shown in **Table 1**  The antibody sources and concentrations used for Western blotting and immunochemical stainingE-cadherinCK5CK14CK20ShhZO-1CD34ICAM-1tryptaseTGF-βGAPDH
Genes (6): CD34, GAPDH, ICAM1, KRT14, KRT5, TJP1
